Paper: PMC7929494 (part 1 of 2)
Source: Rummagene, which extracts columns of genes from supplementary tables. Genes are given as human symbols even where the study used another organism, and not in the table's order.

Column: cm9-134-584-s004.xlsx-Downregulated_DE-mRNAs_1427-Downregulated_DE-mRNAs_1427
Caption: Supplemental Digital Content
Genes (1133): A4GNT, AARD, ABCA10, ABCA9, ACADL, ACCS, ACE, ACOXL, ACR, ACSBG2, ACSM6, ACVRL1, ADAM29, ADARB2, ADCY4, ADCY8, ADCYAP1R1, ADGRD1, ADGRE1, ADGRE3, ADGRG4, ADHFE1, ADIRF, ADRA1A, ADRA1D, ADRB1, ADRB2, ADTRP, AFAP1L1, AFF3, AGBL1, AGER, AGRP, AGTR2, AKNAD1, AKR1C8, AKR1E2, ALDH8A1, ALOX5, ALOX5AP, ALPG, ALPP, ALS2CL, AMBP, AMELX, AMER2, AMH, AMIGO2, AMT, AMY2B, ANGPT4, ANGPTL7, ANGPTL8, ANKRD1, ANKRD29, ANKRD44, ANOS1, ANXA3, ANXA8L1, APLN, APOA1, APOA5, APOH, APOL3, AQP4, ARAP2, ARAP3, ARC, ARGLU1, ARHGAP29, ARHGAP6, ARHGEF10, ARHGEF15, ARHGEF26, ARHGEF4, ARRB1, ART1, ASB11, ASB9, ASGR1, ASMT, ASPG, ATF3, ATG16L2, ATOH8, ATP8A1, AVPR2, B3GALNT1, B3GALT2, BDNF, BEX1, BEX5, BFSP1, BGLAP, BMP2, BMP3, BNIPL, BOLL, BTNL3, BTNL8, BTNL9, C10orf67, C11orf21, C12orf71, C16orf78, C19orf18, C1QTNF12, C1orf115, C1orf198, C20orf202, C20orf203, C20orf204, C2orf72, C8B, C9orf153, CA2, CA4, CABLES1, CABP4, CABP5, CACNA1F, CACNA1S, CACNA2D2, CACNA2D3, CACNB4, CACNG4, CADM1, CADM2, CALCR, CALCRL, CALN1, CAMP, CAPN12, CAPN3, CAPN9, CARD16, CASKIN2, CASP12, CASP5, CATSPERT, CAV1, CAV2, CAV3, CAVIN2, CCBE1, CCDC116, CCDC141, CCDC183, CCDC38, CCDC42, CCDC54, CCDC68, CCDC85A, CCIN, CCK, CCL4, CCL5, CCM2L, CCNL1, CD101, CD160, CD244, CD247, CD274, CD300LF, CD300LG, CD36, CD52, CD55, CD5L, CD69, CD83, CDH10, CDH12, CDH13, CDH19, CDH5, CDHR5, CDKL2, CDKN1C, CDKN2B, CDO1, CEACAM19, CEACAM21, CECR2, CELA2A, CELA2B, CELF4, CENATAC, CETP, CGN, CGNL1, CHKB, CHRM1, CHRM2, CHRM3, CHRM4, CHRM5, CHRNA10, CHRNA2, CIB4, CIMAP1A, CIMAP1C, CIMAP1D, CIMIP2A, CITED2, CLDN11, CLDN18, CLDN24, CLDND2, CLEC12A, CLEC12B, CLEC14A, CLEC1A, CLEC1B, CLEC3B, CLEC4F, CLEC6A, CLIC3, CLIC5, CMTM5, CNKSR2, CNTN6, COL11A2, COL26A1, COL4A3, COL4A4, COL6A6, COLEC10, COLGALT2, CORO6, COX4I2, CPAMD8, CPB2, CPLX3, CRH, CRIP3, CRTAC1, CRX, CRYBB2, CRYBB3, CRYGS, CSAD, CSF3, CSRNP1, CST6, CTAGE4, CTNNAL1, CTNNBIP1, CTNND2, CTRC, CTRL, CTSW, CX3CR1, CXADR, CXCL2, CXCL3, CXorf65, CYB5R2, CYP17A1, CYP1A2, CYP2E1, CYP3A4, CYP3A43, CYP3A5, CYP3A7, CYP3A7-CYP3A51P, CYP4A11, CYP4A22, CYP4F12, CYP4F22, CYP4Z1, CYP7A1, CYS1, DACH1, DACT2, DAO, DAPK1, DAPK2, DCAF5, DCANP1, DCC, DDC, DDX25, DDX43, DDX60L, DENND3, DGKE, DGKK, DHRS12, DHRS2, DIPK1B, DISP1, DLC1, DLL4, DMRT2, DNASE1L3, DNM3, DOCK4, DOCK6, DOK7, DPEP2, DPEP3, DPP6, DSCAM, DUSP1, DUSP6, DUSP8, DUXA, ECHDC2, EDA, EDN1, EDN3, EDNRB, EFCC1, EFNB2, EFR3B, EGFL7, EGR1, EGR2, EMCN, EMILIN3, EMP2, ENHO, ENTREP1, ENTREP2, EPAS1, EPB41L5, EPOR, EQTN, ERAS, ERICH4, ESAM, ESM1, ESYT3, ETV5, EVA1A, EXD1, EXOC3L1, F11, FABP12, FABP4, FABP5, FAM107A, FAM162B, FAM167A, FASLG, FAT3, FATE1, FAXDC2, FBN3, FBXO39, FCGR3A, FCN3, FCRL6, FFAR4, FGD5, FGF12, FGF17, FGF9, FGFBP2, FIBIN, FLT4, FMO2, FMO5, FOLR3, FOS, FOSB, FOXA2, FOXD4L1, FOXF1, FRAS1, FREM2, FREM3, FRMD3, FRMPD1, FRY, FTCD, FUT1, FXYD4, FXYD6-FXYD2, FZD4, FZD5, FZD8, GAB1, GABBR1, GABRB2, GABRE, GALNT13, GALNT8, GARIN4, GATA3, GBA3, GBP4, GBP7, GDF10, GDPD3, GDPD5, GGTLC1, GHRHR, GHRL, GIMAP1, GIMAP8, GJC2, GKN2, GNG11, GNG8, GNLY, GNRH1, GOLGA8A, GOLGA8B, GP6, GPA33, GPBAR1, GPD1, GPD1L, GPER1, GPIHBP1, GPM6A, GPR152, GPR158, GPR17, GPRC5D, GPRIN2, GPSM1, GRAMD2A, GRB14, GREP1, GRIA1, GRIA4, GRID2, GRM3, GRM8, GSAP, GSG1L, GSTM2, GTF2IRD2, GTF2IRD2B, GUCA1B, GUCA2A, GUCY1A2, GYPE, GYS2, GZMA, GZMH, GZMM, HAS3, HBA1, HBA2, HBB, HBE1, HBEGF, HCAR2, HCRTR1, HEATR9, HECW2, HELT, HEY1, HFM1, HGFAC, HHIP, HIF3A, HIGD1B, HLA-E, HLF, HMGCS2, HMSD, HNF1B, HOXA4, HPCAL1, HPCAL4, HPGD, HPN, HPX, HRCT1, HS3ST5, HSD17B3, HSD17B6, HSPA12B, HTR1D, HTR3C, HYAL1, HYPK, ICAM4, ICOS, ID1, ID4, IDO1, IDO2, IER2, IFI27, IFI44, IFI44L, IFIT1, IFIT3, IFITM5, IFNG, IGFALS, IGSF23, IHH, IL17RE, IL1A, IL1B, IL20RA, IL23R, IL27, ILDR2, IMPG1, INHA, INMT, INSC, IQCN, IQSEC3, IRS4, IRX2, ITGA10, ITGA2B, ITGAL, ITIH2, ITLN2, ITM2A, IZUMO1, JAKMIP2, JAML, JCAD, JPH1, JPH4, JUN, JUND, KANK3, KANK4, KCNA4, KCNG3, KCNH6, KCNK16, KCNK17, KCNK7, KCNMB4, KCNN2, KCNS1, KCTD16, KCTD19, KHDRBS2, KIAA0408, KIF12, KIR2DL1, KIR2DL3, KIR2DS4, KIR3DL1, KIR3DL2, KL, KLB, KLF14, KLF2, KLF4, KLF6, KLHDC1, KLHL33, KLK5, KLKB1, KLRB1, KLRC2, KLRC3, KLRC4, KLRC4-KLRK1, KLRD1, KLRF1, KLRG2, KLRK1, KRT27, KRT4, KRT72, KRT73, KRTAP5-10, L1TD1, L3MBTL4, LAMA3, LAMC3, LAMP3, LCAT, LCNL1, LEAP2, LEFTY1, LEFTY2, LGALS2, LGALS4, LGALSL, LGI3, LGR5, LHFPL3, LHX9, LIFR, LIM2, LIMCH1, LIMS2, LINGO4, LMAN1L, LMNTD2, LMO7, LMOD2, LMTK1, LOXHD1, LPA, LRIT3, LRP2BP, LRRC19, LRRC2, LRRC36, LRRC3B, LRRC74A, LRRC75B, LRRN3, LRRN4, LRRTM4, LSMEM1, LSMEM2, LST1, LTK, LY6G5B, LY6G6C, LY6G6D, LYLDT1, LYPD6, LYZ, MAB21L4, MAFA, MAG, MAL, MANSC4, MAP2, MAP3K15, MAP4K2, MAPK4, MARCHF1, MARCO, MAS1L, MASP2, MATN3, MCEMP1, MCOLN3, METTL21C, MFAP3L, MGAT3, MGAT5B, MLXIPL, MME, MMEL1, MMP28, MOGAT1, MPIG6B, MPL, MPP3, MROH7, MS4A15, MS4A7, MSH4, MSR1, MTCL3, MTERF2, MTURN, MUC15, MUC6, MUCL3, MVB12B, MYH2, MYH7B, MYL1, MYO15B, MYO1A, MYO7B, MYOC, MYOZ1, MYRF, MYZAP, N4BP2L1, NAALAD2, NCKAP5, NCR1, NCR3, NDRG4, NEBL, NECAB1, NEDD4L, NEK3, NFKBIA, NFKBIZ, NHERF2, NHSL1, NIM1K, NINJ2, NKG7, NKTR, NKX2-1, NKX2-8, NLRP9, NME8, NMUR1, NOS1, NOS2, NOSTRIN, NOTCH4, NOTUM, NOVA2, NPFF, NPHP3, NPNT, NPR3, NR0B2, NR1H4, NR2E3, NR4A1, NR4A2, NRBP2, NRG3, NRGN, NRN1, NRN1L, NTNG1, NXF3, OASL, OBSCN, OCLN, ODAM, OLFML2A, OLR1, OOEP, OPRK1, OR2A7, OR2W3, OR52N4, OSCAR, OTOF, OTUD1, OTULINL, OVCH1, OVCH2, P2RY1, P2RY13, P3H2, PABPN1L, PALD1, PALM3, PAPOLB, PAPSS2, PAQR5, PARD6B, PAX6, PBOV1, PCARE, PCDH10, PCDH12, PCDH15, PCDH9, PCOLCE2, PCP2, PCSK9, PDE4C, PDE6A, PDGFB, PDZD2, PDZD9, PEBP4, PER1, PER2, PER3, PF4, PGGHG, PGPEP1L, PHACTR1, PHOSPHO1, PIGA, PITPNM2, PKIA, PKNOX2, PLA2G12B, PLA2G1B, PLA2G4F, PLAC8L1, PLAG1, PLCZ1, PLEKHA1, PLEKHH2, PLLP, PLPPR1, PNMT, PNPLA7, PON1, POPDC3, POU5F1, PPARG, PPP1R15A, PPP1R17, PPP1R9A, PPP4R4, PRAM1, PRAP1, PRB1, PRF1, PRKAG3, PRKCQ, PRKG2, PRLR, PRRT4, PRSS21, PRSS33, PRSS41, PRSS48, PRSS57, PRTG, PRX, PSAPL1, PSORS1C2, PTCRA, PTGDR, PTGS2, PTH2R, PTN, PTPN21, PTPN5, PTPRB, PTPRQ, PTPRR, PURG, QRICH2, RAB11FIP1, RAB17, RAB40A, RADIL, RAMP2, RAMP3, RANBP17, RAPGEF3, RAPGEF4, RAPSN, RASIP1, RASL10A, RBM44, RBP2, RBP4, REP15, REPS2, RETN, RFPL3, RFX4, RFX6, RGCC, RGL3, RGN, RGPD1, RGS16, RGS6, RGS9, RGS9BP, RHOXF1, RIMKLA, RIMS4, RIPPLY3, RLBP1, RNASE13, RND1, RNF128, RNF133, RNF144B, RNF148, RNF182, ROBO3, ROBO4, RORC, RPGRIP1, RRAS, RS1, RSAD2, RSPH6A, RSPO2, RTKN2, RTN1, RXFP1, RXFP2, RXFP4, RXRG, S100A3, S100A4, S1PR5, SAMD3, SAMD9L, SAP25, SCAI, SCARF1, SCEL, SCN1A, SEC14L4, SELENBP1, SEMA3B, SEMA3E, SEMA3G, SEMA5A, SEMA5B, SEMA6A, SEMA6D, SERPINA10, SERPINA9, SERPINE3, SERTM1, SEZ6L, SFTA2, SFTPA1, SFTPA2, SFTPC, SFTPD, SGCG, SGIP1, SGK1, SH2D1B, SH2D3C, SH2D4B, SH3GL2, SH3GL3, SHANK3, SHH, SHISA3, SIGLEC11, SIGLEC16, SIRPB1, SIRPD, SLAIN1, SLC10A1, SLC10A4, SLC13A2, SLC14A1, SLC16A11, SLC16A12, SLC17A3, SLC19A1, SLC19A3, SLC1A1, SLC22A1, SLC22A10, SLC22A3, SLC22A6, SLC22A8, SLC24A4, SLC25A2, SLC25A27, SLC25A41, SLC26A7, SLC26A9, SLC27A3, SLC27A6, SLC2A12, SLC30A8, SLC39A8, SLC46A2, SLC4A10, SLC5A2, SLC5A4, SLC5A9, SLC6A13, SLC6A16, SLC6A4, SLC7A14, SLC7A9, SLCO1A2, SLFNL1, SLITRK2, SLITRK5, SMAD6, SMN1, SNX22, SOAT2, SOSTDC1, SOX17, SOX7, SP6, SPATA21, SPN, SPOCK2, SPRY4, SPRYD7, SPX, SRRM4, SSMEM1, SSTR1, ST6GALNAC5, ST8SIA6, STAC, STARD8, STARD9, STC1, STK31, STPG3, STX11, STXBP6, SULT1A1, SULT1A2, SULT1C4, SULT2B1, SUSD2, SYCP2L, SYN2, SYN3, SYNDIG1L, SYNPO2L, SYT1, SYT13, SYT15, TACR3, TAFA1, TAL1, TAMALIN, TARP, TAS2R10, TAS2R50, TBC1D26, TBX2, TBX21, TBX3, TCAP, TCEAL2, TCF15, TDRD10, TEDC1, TEF, TEK, TENT5B, TEX12, TEX29, TGM1, TGM4, THBD, THSD1, TIE1, TINCR, TKTL1, TM4SF4, TMC7, TMCO2, TMEFF2, TMEM100, TMEM125, TMEM139, TMEM178A, TMEM191B, TMEM191C, TMEM255A, TMEM26, TMEM74B, TMEM88, TMIE, TMIGD2, TMPRSS5, TMSB15A, TNF, TNFSF10, TNNC1, TNNC2, TNNT1, TNNT2, TPRG1, TRAPPC3L, TREH, TREM1, TRIB1, TRIM58, TRIM71, TRPC3, TRPM1, TRPM5, TSPAN12, TSPAN13, TSPAN32, TSPAN7, TSPEAR, TSPYL6, TSSK3, TTN, TTPA, TUBB1, TULP2, TXK, UACA, UBAP1L, UGT2B4, ULBP1, UNC13B, UNC13D, UNC5D, UNC80, UPB1, UPK1A, UPK3B, USHBP1, USP44, VEGFA, VEGFD, VEPH1, VIP, VIPR1, VSIG10, VSIG2, VXN, WDR72, WFDC10B, WFDC12, WFDC13, WFIKKN1, WIF1, WNT3A, WNT7A, WWC2, XAF1, XCL1, XCL2, YPEL1, ZBED2, ZDHHC19, ZFP36, ZMAT1, ZNF331, ZNF365, ZNF385B, ZNF385C, ZNF404, ZNF493, ZNF541, ZNF577, ZNF596, ZNF662, ZNF682, ZNF683, ZNF704, ZNF705A, ZSCAN10, ZSCAN31

Column: cm9-134-584-s002.xlsx-the_downstream_target_genes_for-Unnamed_1
Caption: Supplemental Digital Content
Genes (1399): A4GALT, ABCC6, ABCE1, ABCF2, ABHD4, ABI2, ABL1, ACAP2, ACER3, ACOT9, ACSL3, ACSL4, ACTB, ACTC1, ACTG1, ACTR10, ACVR1, ACVR2B, ADAM17, ADAM9, ADAT2, ADCY7, ADIPOR2, ADO, ADPRHL1, AEBP2, AFF4, AGO1, AGO2, AGPAT5, AGTPBP1, AHCYL1, AKAP7, AKIRIN1, AKT1, AKT2, ALG9, ALMS1, ALOX15, ALOX5AP, AMMECR1, ANAPC13, ANKRA2, ANKRD1, ANKRD13B, ANKRD46, ANP32A, ANXA6, AP2A1, AP3B1, APH1B, APLN, APLP2, APPL2, AQP11, AR, ARF1, ARHGAP11A, ARHGDIA, ARHGEF28, ARID1A, ARID2, ARID3A, ARID3B, ARL2BP, ARL4C, ARL5B, ARPP19, ARRDC1, ASAP1, ASAP2, ASB3, ASPA, ASXL2, ATAT1, ATG12, ATG7, ATM, ATOH8, ATP2A2, ATP5F1C, ATXN2L, AVL9, AXL, AZI2, AZIN1, B3GALNT1, B3GAT2, B3GNT5, B4GALT1, B4GALT5, BAG4, BAHD1, BAK1, BANF1, BATF2, BAZ1A, BAZ1B, BBS10, BCAS2, BCAS3, BCL10, BCL11B, BCL2, BCL2L1, BCL2L11, BCL2L2, BCL6, BCL7A, BCL9, BDH2, BDP1, BECN1, BEST3, BIN3, BIRC3, BIRC5, BKGD, BLOC1S6, BLTP3A, BMAL2, BMI1, BMP7, BMPR1A, BOD1L1, BOLA3, BSN, BTBD1, BTBD7, BTBD9, BTG1, C1GALT1, C1QBP, C1QTNF6, C1R, C8A, C8orf76, C9orf78, CAB39, CADM2, CALHM5, CALR, CALU, CAMKV, CAND1, CAPN5, CARD8, CARM1, CASK, CASP3, CASTOR2, CAT, CATSPER4, CAV1, CBLL1, CBX2, CBX3, CBX8, CCDC12, CCDC14, CCDC32, CCDC59, CCDC71L, CCDC88A, CCDC88B, CCDC9B, CCN2, CCND1, CCNE2, CCNF, CCR5, CCSAP, CD274, CD2AP, CD9, CDC37L1, CDC42, CDC42SE1, CDC42SE2, CDC7, CDCA7, CDCA7L, CDH1, CDH2, CDH7, CDIN1, CDK6, CDKL2, CDKN2B, CDR2, CELF1, CELF2, CELSR3, CENPF, CEP128, CEP152, CEP170B, CEP19, CEP350, CEP43, CEP44, CEP57L1, CEP70, CERKL, CFDP1, CFL2, CHAT, CHD1, CHGB, CHPF, CHPT1, CHST15, CHSY1, CIAO1, CIAO2A, CIP2A, CIT, CIZ1, CKAP2, CLCC1, CLDN1, CLDN12, CLOCK, CLPTM1L, CLU, CMAS, CMTM4, CNBP, CNN3, CNNM3, CNNM4, COG2, COL12A1, COPS7B, CORO1C, COX20, COXFA4L3, CPEB4, CPOX, CRABP2, CREB1, CREB3, CREG1, CREM, CRIM1, CRLF1, CRLF3, CRPPA, CSDE1, CSF1, CSNK1G1, CSTF2, CTDSP2, CTHRC1, CTNNB1, CTSA, CTSC, CUL3, CUL5, CXADR, CXCL11, CXCL8, CXXC4, CYB5B, CYP20A1, CYP2U1, DAB2IP, DAZAP2, DBF4, DCAF12, DCAF7, DCTN4, DCTN5, DCUN1D1, DCUN1D4, DDAH1, DDX3Y, DEK, DEPTOR, DESI1, DGAT2, DGKD, DGLUCY, DHX33, DHX40, DIP2C, DISP2, DLC1, DLG4, DLL4, DLX5, DNAAF2, DNAH11, DNAJB2, DNAJB6, DNAJC2, DNAJC8, DNMT1, DNMT3B, DNTTIP2, DOK7, DPY19L1, DPY19L3, DPYSL3, DR1, DRC4, DSEL, DUSP5, DUSP6, DUT, DYNLT1, DYNLT3, DYRK3, E2F1, E2F3, EBAG9, EBPL, EDC3, EDNRA, EEA1, EED, EFNB2, EFTUD2, EGLN1, EIF2AK2, EIF2B1, EIF2S1, EIF4EBP2, EIF4G3, EIF5A2, ELAVL2, ELAVL4, ELL2, ELOVL4, ELOVL5, EMC2, EMC3, EML4, EMP1, EN2, ENAH, ENOPH1, ENPP4, ENTPD1, ENTR1, EPB41, EPG5, EPHB3, ERBB2, ERG, ERLIN1, ERLIN2, ERP44, ESPNL, EXO1, EXOC2, EXOC6, EXT1, EYA3, EYA4, EZR, F3, F9, FAH, FAM131B, FAM167B, FAM193A, FAM216B, FAM3C, FAM81B, FAM89A, FAM8A1, FAM91A1, FANCF, FANCL, FASN, FBXL16, FBXL3, FBXL5, FBXO3, FBXO45, FBXO8, FBXW7, FEM1B, FERMT2, FGF1, FGF2, FJX1, FKBP1A, FKBP1B, FLYWCH2, FMNL2, FN3K, FOLR1, FOS, FOXA1, FOXG1, FOXK1, FOXK2, FOXN2, FOXN3, FPR1, FRK, FRS2, FRZB, FSCN1, FSTL3, FUCA1, FUT4, FYCO1, FYTTD1, FZD2, FZD4, FZD8, G2E3, G3BP1, G6PC1, GAB1, GABRB1, GALM, GALNT1, GAS1, GATA6, GATAD1, GCLC, GCSAM, GDAP1, GDE1, GET3, GFM2, GFPT2, GIGYF1, GINS4, GKAP1, GLCE, GLI1, GLIS3, GLRX2, GNA13, GNAI2, GNAS, GNAZ, GNL3L, GNPDA1, GOLGA1, GOLGA4, GOLGA8B, GOSR2, GPCPD1, GPHN, GPR132, GPR146, GPR156, GPR157, GPR75-ASB3, GPRC5A, GPRIN1, GREM1, GRIK3, GRK2, GRK6, GRPEL2, GRWD1, GSC, GSK3B, GSTO2, GTF2E2, GTPBP4, GXYLT1, GXYLT2, GYS1, H2BC11, H6PD, HABP4, HECTD1, HELZ, HEPHL1, HERPUD1, HES4, HEXIM1, HEY1, HHIPL1, HIC2, HIF1A, HK2, HLA-C, HMGA2, HMGN2, HNRNPA1, HNRNPA1L2, HNRNPDL, HNRNPR, HNRNPUL2, HOMER2, HOMEZ, HOOK3, HOXA1, HOXB13, HOXB3, HOXD3, HRH1, HSP90AA1, HSPA1B, HTR2A, HYCC2, ICOSLG, ID3, IDNK, IER5, IFFO2, IFI6, IFIT1, IFNAR2, IFNE, IFT46, IFT80, IGF1R, IGFBP3, IGFBP5, IHH, IKZF2, IKZF4, IL17RA, IL1A, IL1RAP, IL21R, IL24, IL6, IL7, IMPDH2, INPPL1, INSIG2, INSYN2B, IP6K3, IPMK, IPO7, IQCB1, IQCE, IREB2, IRS2, ITGB1, ITGB3, ITIH4, JADE2, JADE3, JAG1, JAK1, JAK2, JDP2, JMJD1C, JMY, JOSD1, JPT1, JUN, KBTBD6, KCNJ2, KCNN4, KCNQ2, KCTD10, KCTD5, KDM3A, KDSR, KHDRBS1, KHK, KIAA0232, KIAA0408, KIAA0513, KIAA1191, KIAA1210, KIAA1671, KIF11, KIF13A, KIF1C, KIF2A, KIF5B, KIFC1, KLC2, KLF10, KLF4, KLHDC10, KLHDC8B, KLHL15, KLHL28, KLHL7, KLK10, KLK2, KMT5A, KPNA2, KPNA4, KPNA6, KRAS, KREMEN1, KRT8, LARP1, LASP1, LCE1A, LCLAT1, LCOR, LCP1, LDHA, LDHB, LDLR, LEPROTL1, LHFPL2, LIFR, LIMD2, LIN28B, LIN7C, LITAF, LMAN2, LMBR1L, LMNB2, LPCAT1, LRIG2, LRP5, LRP8, LRRC3C, LRRC47, LRRC8A, LRRC8B, LRRC8D, LSM10, LSM12, LYPD5, LYPLAL1, MACC1, MACF1, MAFK, MAGEB4, MAK, MAL2, MAP1A, MAP2K4, MAP3K13, MAP3K21, MAP3K8, MAPK3, MAPK8, MAPK9, MAPKAP1, MARCHF3, MARCHF4, MARCHF6, MARCKSL1, MAST3, MAT2A, MAT2B, MATCAP2, MATR3, MAZ, MBD2, MBNL1, MBNL2, MBNL3, MCFD2, MCM9, MCTP1, MED18, MED29, MED8, METTL27, METTL2A, METTL2B, MFAP3, MIA3, MIB1, MID1, MIDN, MIER1, MIER3, MINDY2, MKRN1, MKRN3, MLEC, MLXIP, MMP1, MMP10, MMP2, MMP9, MNS1, MNX1, MOCS3, MOGAT1, MORF4L1, MOSPD3, MR1, MRE11, MREG, MRO, MRPL45, MRPS23, MSANTD4, MSH3, MSI2, MSN, MST1R, MTDH, MTF2, MTHFD2, MTMR12, MTPN, MTR, MVK, MXRA7, MYBL1, MYBL2, MYC, MYCN, MYD88, MYH15, MYH9, MYLIP, MYLK4, MYO1E, MZT1, N4BP2, NAA25, NAA30, NACC2, NAGPA, NAP1L1, NAPG, NARS1, NAT10, NCALD, NCAM1, NCAPG2, NCOA3, NCOA4, NCOA6, NCOA7, NCS1, NDEL1, NDST1, NDUFA12, NEK3, NELFCD, NETO2, NF2, NFAT5, NFATC2, NFIC, NFYA, NIN, NIPBL, NKRF, NKX2-1, NLE1, NLRP9, NOB1, NOLC1, NOTCH1, NOTCH2, NOVA1, NPPB, NPPC, NR2C2, NR2F2, NRBP1, NRP1, NSD3, NSFL1C, NT5C2, NUCLEOLIN, NUDCD1, NUDT21, NUFIP2, NUMB, NUP43, NUP50, NUP54, NUP58, NUP98, NUS1, NXT2, ODF2, OGFOD1, OIT3, OLFML2B, OPA1, OPHN1, OPRD1, ORC4, OSBP, OSBPL8, OTUD4, OTX1, OXNAD1, PAFAH1B1, PAFAH2, PALS1, PAQR8, PARD6B, PARK7, PARP1, PATZ1, PAWR, PAX6, PBRM1, PBX2, PBXIP1, PCARE, PCDH10, PCDH7, PCGF3, PCGF5, PCGF6, PCMTD2, PCNT, PDCD10, PDE1B, PDE3A, PDE7A, PDGFB, PDGFC, PDGFRB, PDHA1, PDK1, PEAK3, PEAR1, PEBP1, PEG10, PER2, PEX11B, PEX5L, PFAS, PGGT1B, PGM2, PGM3, PGPEP1, PHACTR2, PHF13, PHF20L1, PHF3, PHF7, PHF8, PHLDA1, PHLPP1, PHTF2, PI4K2B, PICALM, PIGA, PIGB, PIK3C2B, PIK3CA, PIK3IP1, PIM3, PIP4K2A, PIP4P2, PIP5K1A, PKLR, PKM, PLA2G2C, PLA2G4B, PLA2G4F, PLAG1, PLAGL2, PLD2, PLEKHA1, PLEKHA3, PLEKHO2, PLIN3, PLPP3, PLSCR1, PLXNA1, PLXNA2, PM20D2, PNMA1, PNN, POC1B, POFUT1, POLI, POLR1B, POLR2J3, POLR3E, POLRMT, POM121C, POPDC1, POU4F1, PPARGC1B, PPCS, PPM1D, PPP1CB, PPP1R12A, PPP1R12B, PPP1R13L, PPP1R15B, PPP1R2, PPP2R1B, PPP2R3C, PPP3CB, PPP6R1, PPTC7, PRAMEF7, PRAMEF8, PRDM1, PRDX1, PRDX3, PREPL, PREX2, PRICKLE2, PRKACB, PRKAR1A, PRKCA, PRKCB, PRKX, PRMT7, PRNP, PROCR, PRR14L, PRRT3, PSAT1, PSD3, PSIP1, PSMD7, PSME4, PTAR1, PTP4A1, PTP4A2, PTPA, PTPMT1, PTPN1, PTPN12, PUDP, QRFPR, RAB10, RAB18, RAB22A, RAB28, RAB3B, RAB3D, RAB5IF, RAB6A, RAD23B, RAI1, RAN, RAP1A, RAP1B, RAP2B, RAP2C, RAPGEF1, RAPH1, RASA2, RASAL2, RASD1, RASGRP3, RASSF8, RB1CC1, RBBP7, RBBP8, RBM14, RBM20, RBM47, RBPJ, RBSN, RCN2, RDH11, REEP3, REEP5, REG3A, RETREG3, REV3L, RFTN2, RFX7, RGL2, RGMB, RGS17, RHOA, RHOQ, RIDA, RIF1, RIMS3, RLF, RLIG1, RLIM, RMDN3, RMND5A, RNF122, RNF135, RNF138, RNF141, RNF217, RNF220, RNF34, RNF41, RNF8, ROCK2, RPA2, RPGR, RPGRIP1L, RPL35A, RPL41, RPN1, RPN2, RPP14, RPP25, RPS27A, RPS4X, RPTN, RPUSD4, RRAGB, RRAGC, RRAGD, RRM2, RSRC1, RTL8A, RTN2, RUBCNL, RUNX2, RUNX3, S100PBP, SACS, SAE1, SALL1, SAMD11, SAMD4A, SAMTOR, SATB2, SBF1, SCARA3, SCIMP, SCLY, SCML2, SCO1, SDC1, SDHAF2, SEC23A, SEC24A, SEC24C, SEC61A2, SEC63, SELENOS, SEMA3C, SEMA3D, SEMA6A, SENP1, SERBP1, SERINC1, SERP1, SERPINC1, SERPINE1, SERTAD2, SERTAD3, SESN1, SET, SETD3, SETD5, SETD7, SEZ6, SF3B3, SFT2D2, SFXN1, SGMS2, SGO2, SGTB, SH2B3, SH3BP4, SH3D19, SH3GL1, SH3GLB1, SH3PXD2A, SHC1, SHROOM3, SIKE1, SIPA1L3, SIX1, SIX4, SKA2, SKIDA1, SKIL, SLAIN2, SLC12A5, SLC23A1, SLC25A15, SLC25A34, SLC25A42, SLC27A4, SLC35A3, SLC35B4, SLC35C1, SLC35G2, SLC38A7, SLC39A11, SLC39A9, SLC44A1, SLC45A4, SLC47A1, SLC4A1AP, SLC4A7, SLC6A6, SLC7A1, SLC7A5, SLC7A6, SLC7A7, SLFN12L, SLFN5, SMAD1, SMAD2, SMAD4, SMAD9, SMCHD1, SMO, SMURF2, SNAI1, SNAI2, SNAPC1, SND1, SNPH, SNRNP200, SNRPA1, SNTB2, SNX25, SNX4, SOBP, SOCS1, SOCS3, SOCS6, SOD2, SON, SORCS2, SOX12, SOX2, SOX4, SOX7, SP1, SP110, SP4, SPAG9, SPATA13, SPATA18, SPOP, SPRED1, SPTLC1, SRC, SRGAP1, SRPRA, SRRM1, SRSF7, SSBP2, SSR3, SSX2IP, ST3GAL5, STAP2, STAT1, STAT3, STAU1, STK25, STK38L, STMP1, STOM, STPG1, STRBP, STRIP1, STRN, STUM, STX12, STX16, STX17, STX3, STX6, SUB1, SUMO1, SURF6, SUZ12, SYK, SYNCRIP, SYNM, SYNRG, SYPL1, SYT15, SZRD1, TACO1, TAF2, TAF3, TAF4B, TANK, TAOK1, TAPBP, TASOR, TBC1D10B, TBC1D5, TBCEL, TBK1, TBL1XR1, TBPL1, TBX19, TCF12, TCF4, TENM3, TENT2, TENT4B, TET3, TFDP1, TFRC, TGFA, TGFB2, TGM2, THRA, THRAP3, TIMM17A, TIMM8A, TJP2, TJP3, TM9SF4, TMED2, TMED5, TMED8, TMEM106B, TMEM145, TMEM170A, TMEM25, TMEM70, TMEM74B, TMEM97, TMPPE, TMTC4, TMX3, TNF, TNFAIP2, TNFRSF10B, TNFRSF13C, TNFRSF9, TNFSF13, TNNI3, TNPO2, TNPO3, TNRC6A, TNRC6C, TNS1, TNS3, TOM1, TOMM5, TOP2A, TOR1AIP2, TP53, TP63, TPD52L1, TPP1, TPR, TPRG1L, TRADD, TRAF7, TRAPPC14, TRERF1, TRIM23, TRIM4, TRIM59, TRIM66, TRIM71, TRIML2, TRMT10A, TRMT5, TRNT1, TRPC4AP, TRPS1, TSC22D2, TSHZ3, TSPYL1, TSR1, TTC7B, TTLL12, TUT4, TWF1, TXNDC5, TYMS, UBE2D3, UBE2Q1, UBE3A, UBE3C, UBE4A, UBLCP1, UBN1, UBN2, UBXN2A, UBXN4, UCHL3, UCK1, UFL1, UGCG, ULBP3, UNC13B, UPK3BL1, USH1G, USP1, USP10, USP31, USP37, USP46, USP53, UVRAG, UXS1, VAPA, VASH1, VASN, VCF1, VCPKMT, VEGFA, VEZT, VGLL4, VHLL, VKORC1, VMA12, VMA22, VPS13C, VPS26C, VPS33A, VPS37D, VPS41, VPS52, WDFY2, WDR1, WDR37, WDR43, WDR55, WDR77, WDR82, WDR89, WFDC6, WIF1, WNT9A, WTAP, WWC1, WWC2, XIAP, XPO1, XPR1, XRCC2, XRCC6, YAP1, YOD1, YWHAZ, YY1AP1, ZBED1, ZBED11, ZBED3, ZBTB18, ZBTB38, ZBTB39, ZBTB7B, ZBTB8A, ZC3HAV1, ZCRB1, ZDHHC11, ZDHHC17, ZDHHC18, ZDHHC20, ZEB1, ZEB2, ZFAND5, ZFHX2, ZFP36L1, ZFP36L2, ZFP91, ZFPM2, ZKSCAN3, ZMPSTE24, ZMYM2, ZMYND8, ZNF148, ZNF154, ZNF200, ZNF208, ZNF24, ZNF264, ZNF268, ZNF367, ZNF394, ZNF404, ZNF451, ZNF460, ZNF470, ZNF507, ZNF540, ZNF543, ZNF566, ZNF567, ZNF571, ZNF582, ZNF589, ZNF614, ZNF626, ZNF646, ZNF652, ZNF654, ZNF689, ZNF704, ZNF746, ZNF770, ZNF772, ZNF785, ZNF799, ZNG1B, ZNRF1, ZNRF2, ZSCAN25, ZSCAN29, ZUP1, ZWINT, ZXDB
